Paper: PMC12596910
Source: Rummagene, which extracts columns of genes from supplementary tables. Genes are given as human symbols even where the study used another organism, and not in the table's order.

Column: PATH-267-424.nxml-Table_1-Protein
Genes (8): ADAM17, BSG, CTSL, HSPA5, ITGA5, ITGB6, NRP1, TMPRSS2
